Paper: PMC8786907
Gene lists read by software from the paper's tables and supplementary files (Rummagene). Names were converted to human gene symbols, whatever the organism studied; row order is not kept.

Column: fphys-12-818210.nxml--Δ; fphys-12-818210.nxml--NormFinder; fphys-12-818210.nxml--Unnamed_6; fphys-12-818210.nxml--Unnamed_8
Caption: on ΔCt and the BestKeeper analyses, TUB and EF1α were the most stable genes (**Table 2**)  Expression stability of the nine candidate reference genes in B. odoriphaga under various experimental conditionsGene NameEF1αEF2αUBCTUBRPS3ACTRPL10G6PDHGAPDH
Genes (6): GAPDH H6PD RPL10 RPS3 TUB UBC
